Gene lists read by software from the paper's tables and supplementary files (Rummagene). Names were converted to human gene symbols, whatever the organism studied; row order is not kept.

Genes (16): GREM1, ATM, STK11, CFTR, APC, NTHL1, BLM, MUTYH, RNF43, PRKAR1A, MSH3, CDKN2A, AXIN2, FLCN, PTEN, ENG
Column: medi-99-e23494-s001.docx-0-Gene
Caption: Supplemental Digital Content

Paper: PMC7738017
